Paper: PMC6474822
Source: Rummagene, which extracts columns of genes from supplementary tables. Genes are given as human symbols even where the study used another organism, and not in the table's order.

Column: v1.xml-Table_1-ATF6
Genes (15): PLEKHA6, STARD4, UGDH, CALR, HSD17B7, CRELD2, MANF, PDIA6, TMEM50B, HSPA5, DNAJB11, HERPUD1, SLFN11, SEL1L, SLC39A14

Column: v1.xml-Table_1-XBP1s
Genes (19): SRPRB, SSR1, LMAN1, SEC61A1, OSTC, PDIA5, HSPA13, UFM1, DNAJB9, PLPP5, EDEM2, DERL2, MBNL2, SEC23B, FICD, DNAJC10, SSR3, SRP19, STT3A

Column: v1.xml-Table_1-PERK_ISR
Genes (17): CEBPB, ATF3, DDIT3, TRIB3, CARS1, CBX4, ASNS, ATF6, GADD45A, WARS1, PPP1R15A, MTHFR, ATF4, SLC1A4, ABCF2, DDIT4, YARS1

Column: v1.xml-Table_1-HSR
Genes (16): HBA2, GADD45B, BAG3, HSPA4L, CRYAB, DNAJB4, IER5, HSPB1, CLU, SERPINH1, HSPH1, RGS2, HSP90AA1, HSPA1B, DNAJB1, HSPA1A

Column: v1.xml-Table_1-OSR
Genes (9): SOD1, ME1, GCLM, SQSTM1, PRDX1, GCLC, TXN, TXNRD1, HMOX1

Column: v1.xml-Table_1-Other_Hypoxic_SR
Genes (10): SLC2A1, PGK1, VEGFA, TFRC, ALDOA, EDN1, FLT1, AK3, LDHA, GAPDH

Column: v1.xml-Table_1-NFkB
Genes (10): TNFAIP3, CCL2, NFKBIA, RELA, ICAM1, NFKB1, SERPINA3, TRAF2, NFKB2, CCL5

Column: v1.xml-Table_1-UPRmito
Genes (8): LONP1, CLPP, DNAJA3, HSPA9, AFG3L2, TXN2, YME1L1, ENDOG

Column: v1.xml-Table_1-Misc
Genes (17): B2M, HNRNPK, MRPL9, PIGT, ANAPC5, GUSB, THRAP3, EIF4H, RBM42, UBE2D3, ATP5F1B, CHMP4B, RNF181, PSMB1, SUPT6H, SSBP1, RPL13

Column: v1.xml-Table_1-Unnamed_9
Genes (17): SEC31A, GSR, MRPL20, GPX1, MRPL18, ARF1, SOD2, ERP44, OMA1, TP53, TOMM22, CEBPA, CCN1, UFC1, TIMM17A, SLC25A28, BTG2
